Paper: PMC9387152
Gene lists read by software from the paper's tables and supplementary files (Rummagene). Names were converted to human gene symbols, whatever the organism studied; row order is not kept.

Column: media-2.xlsx-Proteomics-name
Caption: annotated with ‘sub-pathway’ annotations provided by Metabolon and proteins were annotated with KEGG pathways25 (**Supplementary Table 2**)
Genes (41): CXCL8 CX3CL1 TEK HSPG2 LIFR CCL23 TNFRSF11B TF TNFSF11 TNFRSF10A PGF HMOX1 CXCL16 CPA1 NPPB CXCL1 AXL LEP SPP1 PCSK9 VEGFD TNFSF13B CASP3 CCL15 CCL7 IL16 CD244 IL10 ALCAM IL12B CXCL5 CD40 PECAM1 AGRP GP6 CXCL9 PLAUR IL2RB CXCL6 CCL19 TNFSF14

Column: media-1.xlsx-Proteomics-name; media-1.xlsx-Proteomics_Pathway_annotations-name; media-4.xlsx-AKI_-_Bact-Seps-name; media-4.xlsx-AKI_-_Co19-name; media-4.xlsx-Platelet_-_Bact-Seps-name; and 5 more
Caption: COVID-19 and 42 lower (Figure 1a). The results of this analysis are available in **Supplementary Table 1**
Genes (215): IFNG TNFRSF10C ANGPT1 SLAMF1 SPON2 MERTK VEGFA NTF3 CCL19 IL10 PLAUR SPON1 PARP1 TNFRSF14 CPB1 IGFBP7 IL1R1 NGF TNFSF11 KLK6 SIRT2 CCL15 SELP IL1RN MMP2 PI3 CD163 FABP2 LPL CXCL5 IDUA VSIG2 ICAM2 CCL24 TNFSF14 PCSK9 CHIT1 CXCL8 HSPG2 SERPINA12 CD244 IL17D PECAM1 IL17RA CDH5 S100A12 TSLP RETN SORT1 TGM2 TNFRSF1B CCL28 REN NRTN CD93 SPP1 TFF3 CNTN1 IL5 MMP10 CCL2 CX3CL1 TF CSTB COL1A1 MPO CXCL1 TNFRSF10B IL36R MEPE GLO1 AGRP SFTPD IL7 CCL13 CCL25 IL20RA SELPLG CSF1 TNFRSF1A TGFA IL4 MMP9 PGF NPPB EPHB4 TNFRSF13B HAO1 TNFRSF11B TNF CXCL11 CCL17 VEGFD IL27 CHI3L1 PON3 HMOX1 ITGB2 PAPPA BOC CXCL6 TNFSF10 DCN MMP3 CXCL9 HAVCR1 CEACAM8 CXCL10 AMBP IL10RA SCGB3A2 TNFRSF11A MB LIFR CTRC OSM SELE IL16 ACE2 TRRAP CTSZ SULT1A1 CST5 KITLG CTSL TIMP4 CASP3 IL18 IL4R IL1R2 DNER CA5A GRN ALCAM LEP SRC TNFRSF10A SOD2 LIF THPO ADAMTS13 IKBKG AXL GDF15 GDNF IL33 CD6 TNFSF12 ARTN DECR1 TNFSF13B THBS2 TFPI CD84 ADA FGF19 LTA CCL11 MMP12 MARCO PRSS8 CD274 CD40LG HGF GP6 CD40 CCL20 CCL7 CCL23 ANPEP PTX3 TREML2 AZU1 IL6 PDCD1LG2 CCL4 TEK PRTN3 AXIN1 RARRES2 STK4 IL17A CD5 CCL16 IGFBP1 ITGB1BP2 TNFRSF9 CCL8 FAS DLK1 IL12B PGLYRP1 CCL3 STAMBP CTSD CD8A CPA1 CD4 MMP7 ADM EGFR IL2RB CDCP1 SLAMF7 IL6R IL13 PRSS27 IL2 PRELP XCL1 CXCL16 FABP4 IL17C IL10RB LTBR
